Source: Rummagene, which extracts columns of genes from supplementary tables. Genes are given as human symbols even where the study used another organism, and not in the table's order.

Genes (1641): A2ML1, AACS, AADAC, AAMP, AASS, ABCA1, ABCA12, ABCA4, ABCA5, ABCA6, ABCA9, ABCB1, ABCB4, ABCB5, ABCB6, ABCB7, ABCC11, ABCC3, ABCC5, ABCC8, ABCF3, ABHD11, ABHD14A, ABHD14B, ABI2, ABL2, ACACB, ACIN1, ACSL1, ACTN2, ACTN3, ACTR3B, ADA, ADAM30, ADAM33, ADAMTS12, ADAMTS13, ADAMTS17, ADAMTS18, ADAMTS19, ADAMTS20, ADAMTS4, ADCY10, ADCY3, ADCY9, ADD2, ADGRA1, ADGRB3, ADGRE1, ADGRE3, ADGRF1, ADGRL3, ADGRV1, ADK, ADRA2B, AFF1, AFF2, AFF4, AHNAK, AJAP1, AKAP3, AKAP9, AKIRIN2, AKR7A3, ALAS1, ALDH1A3, ALG10B, ALG12, ALG13, ALKBH4, ALOX12, ALPK1, AMBN, AMHR2, AMOTL2, ANK1, ANK2, ANK3, ANKRD1, ANKRD17, ANKRD26, ANKRD33, ANKRD44, ANKS1A, ANKZF1, ANO1, ANO5, ANO7, ANO8, AP1B1, AP1G2, APBB1IP, API5, APOB, APOLD1, ARAP1, ARAP2, ARFGEF1, ARFGEF2, ARG1, ARHGAP22, ARHGAP29, ARHGAP30, ARHGAP31, ARHGAP32, ARHGAP35, ARHGEF11, ARHGEF7, ARID1A, ARID3C, ARID4A, ARIH1, ARL10, ARL6IP5, ARMCX5-GPRASP2, ARNT, ARPP21, ARRDC1, ART1, ASB13, ASCC2, ASF1B, ASH1L, ASIC4, ASPM, ASPRV1, ASRGL1, ASTN2, ATAD2, ATAT1, ATF2, ATG16L2, ATOSB, ATP11B, ATP12A, ATP13A5, ATP1B1, ATP6V1A, ATP6V1B2, ATP8A2, ATP8B2, ATP8B4, ATRX, ATXN2L, AXL, BAIAP2L1, BAZ1B, BAZ2A, BAZ2B, BBS12, BCAR1, BCL2L14, BCL3, BCL7B, BCL9L, BCO2, BCORL1, BECN1, BEST2, BIK, BLTP1, BLTP2, BMP5, BMPR1A, BMX, BNC1, BNC2, BPIFA1, BRCA1, BRD4, BRINP2, BRINP3, BTBD7, BTF3, BTG4, C1R, C1orf141, C1orf50, C21orf58, C22orf42, C2CD2L, C2orf42, C3, C8orf34, CA3, CA9, CACNA1G, CACNG4, CALB2, CALCR, CALCRL, CAPN10, CAPN11, CAPN12, CAPZA3, CASR, CATSPER2, CBFB, CCDC146, CCDC163, CCDC62, CCDC71, CCDC80, CCDC82, CCDC88A, CCHCR1, CCL8, CCNQ, CCNT2, CCT8L2, CD163L1, CD180, CD300E, CD36, CD38, CD53, CDAN1, CDC42, CDC42BPB, CDC42BPG, CDC42EP4, CDC73, CDH1, CDH10, CDH15, CDH19, CDH22, CDH23, CDH5, CDK12, CDK17, CDK3, CDKN1B, CDYL2, CEACAM19, CEACAM7, CELA2A, CELF4, CELSR1, CELSR2, CEMIP, CENPP, CEP170, CEP19, CEP68, CEP72, CES3, CETN1, CFAP157, CFAP206, CFAP43, CFAP46, CFAP54, CFAP91, CHD1L, CHD4, CHERP, CHID1, CHRM2, CHRNG, CHST5, CHSY1, CHUK, CIITA, CIMAP2, CIMAP3, CIRSR, CIT, CKAP5, CLCA2, CLCN1, CLCN2, CLCN6, CLCN7, CLCNKB, CLDN18, CLEC14A, CLEC4F, CLEC4G, CLIC1, CLIP3, CLIP4, CLNK, CLPX, CLUL1, CMYA5, CNGA2, CNGA4, CNN3, CNTN3, CNTNAP1, CNTNAP2, COL11A1, COL12A1, COL19A1, COL25A1, COL26A1, COL4A4, COL5A3, COL6A3, COL7A1, COL9A2, COPB1, COPS5, CORO6, COX10, CPA4, CPAP, CPSF3, CPT1A, CPT1B, CPVL, CREB3L3, CRNKL1, CROT, CSF1, CSF2RB, CSMD2, CSMD3, CSN3, CSRNP1, CSRNP3, CTCFL, CTDP1, CTDSP2, CTNNAL1, CTNNBL1, CTPS2, CXCL12, CXCL9, CXorf38, CXorf66, CYP1A2, CYP27A1, CYP2B6, CYP4Z1, CYP7A1, CYP7B1, CYYR1, DAAM1, DAB1, DAP3, DAPK3, DCAF1, DCAF15, DCAF4L1, DCBLD2, DCLK2, DCPS, DDHD1, DDO, DDR2, DDX17, DDX18, DDX4, DDX50, DDX53, DDX56, DEGS1, DENND10, DENND2A, DENND2C, DENND4A, DENND5B, DEPTOR, DGKI, DGKK, DHRSX, DHTKD1, DHX32, DHX34, DHX38, DHX58, DIDO1, DIMT1, DIS3L, DISP1, DISP2, DKK1, DLG1, DLG2, DLG3, DLG5, DLST, DLX5, DMKN, DMRT3, DMXL1, DNAH1, DNAH11, DNAH3, DNAH5, DNAH6, DNAH8, DNAJA1, DNAJA3, DNAJB11, DNAJB13, DNAJC30, DNAJC7, DNASE2, DNHD1, DNMT1, DNMT3B, DOCK10, DOCK2, DOCK4, DOCK5, DOP1A, DPT, DPY19L3, DPYSL4, DPYSL5, DRC10, DRC11, DRC5, DRICH1, DROSHA, DSCAM, DSCAML1, DSEL, DSG2, DSN1, DST, DTNA, DTNB, DUS4L-BCAP29, DYNAP, DYNC1I1, DYRK1A, DYRK1B, E2F4, ECD, EDIL3, EEF1AKMT4-ECE2, EEF2K, EFCAB14, EFHB, EFNB1, EFS, EGFR, EIF2B4, EIF2B5, EIF2D, EIF3E, EIF3L, EIF4ENIF1, ELAPOR2, ELAVL2, ELF3, ELMO2, ELOA2, EMILIN1, EML4, ENG, ENPP1, ENPP6, ENTHD1, EOGT, EPB41, EPC1, EPHA5, EPHB1, EPHX1, EPM2AIP1, EPN2, ERC1, ERCC2, ERI3, ERICH6, ERO1B, ERRFI1, ESR1, ESRP2, ESYT2, ETNPPL, ETV3L, EVI2B, EVL, EVX2, EXPH5, EYA1, EYS, EZH1, F8, F9, FAAH, FABP3, FABP9, FADS2, FAH, FAM111B, FAM117A, FAM120C, FAM193A, FAM222B, FAM234B, FAM53B, FAM90A1, FANCD2, FANCM, FARP2, FASTKD3, FAT3, FBN1, FBN2, FBXL18, FBXO38, FBXW10B, FBXW11, FBXW9, FCGBP, FCN2, FCRL3, FCRL4, FER1L6, FERMT2, FEZF1, FGA, FGF8, FGFR1, FGFR4, FIGNL1, FILIP1L, FKBP2, FLAD1, FLG, FLG2, FLII, FMR1NB, FNDC1, FNIP1, FOSL2, FOXA3, FOXB1, FOXD4L4, FOXJ2, FOXK1, FOXL1, FOXN1, FOXRED2, FPGT, FPR3, FRAS1, FREM2, FRK, FRMPD1, FSTL5, FUT1, FUT3, G2E3, GAB4, GABRA3, GABRA4, GABRQ, GAK, GALNT1, GALNT12, GALNT13, GALNT15, GALNT6, GALR1, GARRE1, GAS2, GATA3, GATA6, GBP5, GCNT2, GDAP1, GDF7, GDPD3, GEMIN7, GEN1, GFRA1, GFRA4, GGT7, GIGYF2, GIMAP7, GJA1, GLDC, GLRX3, GLUD2, GNAS, GNL1, GOLGA6A, GOLM2, GON4L, GP2, GPR137B, GPR141, GPR142, GPR143, GPR155, GPR162, GPR50, GPR88, GRAMD1C, GRHL3, GRIA2, GRIK1, GRM1, GRM6, GRM8, GSDMA, GSDME, GSG1L, GSS, GTF3C1, GUCA1C, GUCY2F, GZMH, H1-1, H1-2, H2AC17, H3C3, HABP4, HAGHL, HAS3, HAUS6, HCLS1, HCN2, HDAC4, HDAC6, HDAC8, HDX, HEATR4, HECW2, HELQ, HENMT1, HES1, HEXIM1, HFE, HGS, HGSNAT, HHIPL2, HID1, HINFP, HIVEP3, HLA-DMB, HMCN1, HNRNPA1, HOMEZ, HORMAD1, HOXA1, HOXA3, HOXA7, HOXB6, HOXC6, HPD, HPN, HPSE2, HRH1, HRNR, HS3ST1, HSPA4L, HSPG2, HTR1F, HUWE1, HYAL4, ICE1, IFIT2, IFNAR2, IGDCC3, IGF2BP1, IGHMBP2, IGSF10, IL17RA, IL18BP, IL21R, IL36A, IL3RA, IL4R, IL5RA, IL7R, INPP5D, INTS12, INVS, IP6K3, IQCN, IQSEC1, IRAG2, IRAK4, IRF2BPL, IRF6, IRGC, ISY1-RAB43, ITGA1, ITGA3, ITGAL, ITIH5, ITPK1, ITPR1, IWS1, JAGN1, JAK3, JCAD, JMJD1C, JOSD1, KANK1, KANSL1L, KAZN, KBTBD4, KCNA1, KCNA4, KCNH1, KCNH5, KCNH6, KCNJ1, KCNJ10, KCNJ11, KCNRG, KCNT1, KCNU1, KDM3A, KDM5B, KHNYN, KIAA0319, KIAA1217, KIAA1549, KIAA1755, KIDINS220, KIF27, KIF4B, KIF5C, KIFC3, KIR2DL1, KIR2DL3, KIR2DL4, KIT, KLB, KLC2, KLC4, KLF15, KLF16, KLF3, KLF9, KLHL11, KLHL32, KLK9, KLRK1, KMT2C, KMT2D, KMT2E, KNDC1, KNG1, KPNA6, KPRP, KRABD2, KREMEN1, KRT24, KRT28, KRT33B, KRT73, KRT83, KRTAP4-12, KRTAP5-9, KY, L3MBTL4, LAMA1, LAMA3, LAMC1, LAMC3, LAPTM4A, LARP7, LARS2, LCAT, LCOR, LCP2, LCT, LEFTY1, LGALS3BP, LGI3, LGR6, LHX3, LIG1, LIG3, LIMCH1, LIMK2, LIMS2, LPCAT2, LPIN3, LRBA, LRFN2, LRFN5, LRIG1, LRP12, LRP1B, LRP2, LRP2BP, LRRC30, LRRC47, LRRFIP1, LRRIQ1, LRRK2, LRRTM4, LSAMP, LSMEM2, LTBP1, LYAR, LYST, LZTR1, MACC1, MACF1, MADD, MAEL, MAGEB6, MAGI2, MAGI3, MAMDC2, MAMLD1, MAN2B2, MAP3K13, MAP3K15, MAP3K19, MAP3K2, MAP3K5, MAP4K3, MAPK8IP1, MAPKBP1, MARK3, MASP1, MAST1, MAST2, MAST4, MATN4, MBP, MBTD1, MCF2, MCF2L, MCF2L2, MCM4, MCM8, MDGA2, MDH1B, MDN1, MEA1, MED10, MED12, MED13L, MED14, MED23, MEIS2, MERTK, MET, METTL26, MFHAS1, MFSD11, MFSD6, MGA, MGAM, MGAT1, MGAT2, MGAT5B, MGRN1, MICAL2, MIGA1, MIS18A, MKI67, MKNK1, MKS1, MME, MMP8, MMP9, MMRN1, MN1, MON2, MORC2, MORC3, MORF4L2, MOV10, MPHOSPH10, MPV17L2, MRM2, MROH2B, MRPS18B, MRPS23, MRPS26, MRS2, MRTFA, MS4A5, MSX2, MTA1, MTA2, MTCL1, MTCL3, MTHFD1L, MTHFR, MTMR12, MTNR1B, MTREX, MTX2, MUC16, MUC2, MUC21, MUC6, MX2, MYBL1, MYF5, MYH1, MYH15, MYH2, MYH4, MYH6, MYH7, MYH7B, MYL3, MYL4, MYL7, MYO1C, MYO1D, MYO1E, MYO3B, MYO5C, MYO6, MYO7A, MYOC, MYOM1, NAA10, NAA11, NAGLU, NAMPT, NAP1L3, NARF, NAV1, NAV3, NBAS, NBEAL1, NCAN, NCAPG2, NCBP1, NCKAP1, NCOA3, NDRG2, NDST2, NEB, NEBL, NECTIN1, NEK10, NEK5, NEUROD6, NFASC, NFATC2IP, NFATC4, NFKBIZ, NHLRC2, NIT2, NKAIN1, NKD2, NKG7, NKTR, NLRC5, NLRP10, NLRP12, NLRP13, NLRP14, NLRP3, NLRP6, NME8, NME9, NOC3L, NOL4, NOL4L, NONO, NOX1, NOXO1, NPAS3, NPHP4, NPIPB3, NR1H3, NR4A3, NR5A2, NRAP, NRF1, NRXN2, NSF, NSMCE3, NT5DC3, NTRK1, NUBP2, NUDT17, NUMB, NUP88, NXPE4, NXPH1, NYX, OAS2, OCA2, OGA, OGDH, OLA1, OOSP2, OPHN1, OPN5, OR10A7, OR10S1, OR10W1, OR12D3, OR13G1, OR14C36, OR14K1, OR1K1, OR2A7, OR2F2, OR2T12, OR2T6, OR4C15, OR4D6, OR4F5, OR4F6, OR4N2, OR4S2, OR51B6, OR51D1, OR51E2, OR56B1, OR5A1, OR5AC2, OR5K2, OR5K4, OR5M3, OR5V1, OR6A2, OR6C4, OR6F1, OR8A1, OR8D1, OR8D4, OR8J1, OR8U3, OR9G4, OR9K2, ORC1, ORM1, OSBPL1A, OTOL1, OTULIN, OVCH1, OVGP1, PABIR1, PACC1, PAIP1, PAK3, PALLD, PAM, PAN2, PAPOLA, PAPPA, PAQR5, PARD3, PARD3B, PARP10, PARP14, PASD1, PAWR, PAX6, PAX8, PCCA, PCDH12, PCDH7, PCDH9, PCDHA11, PCDHB10, PCDHB11, PCDHB14, PCSK7, PCSK9, PCYOX1, PDCD11, PDE1B, PDE1C, PDE3B, PDE4A, PDK1, PDLIM1, PDZD7, PDZD8, PFKFB2, PFKM, PFKP, PGBD5, PGD, PHACTR3, PHC1, PHC2, PHF12, PHKA1, PHRF1, PI4KA, PIAS3, PIGK, PIGV, PIGZ, PIK3AP1, PIWIL3, PKD1L1, PKD2L1, PKHD1L1, PKP1, PLA2G12A, PLA2G4F, PLCB1, PLCB2, PLCB3, PLCH1, PLCL1, PLCZ1, PLD5, PLEKHA6, PLEKHG4, PLEKHN1, PLK4, PLOD1, PLPP3, PLPPR4, PLXNA2, PLXNB1, PNLIPRP3, PNPLA6, PNPT1, POC1B-GALNT4, POGK, POGZ, POLA1, POLB, POLH, POPDC3, POU2AF1, POU3F4, PPARG, PPIP5K2, PPOX, PPP1R15A, PPP1R16B, PPP1R3A, PPP2R1A, PPP6R2, PRDM12, PRDM14, PRDM16, PRDM9, PREX1, PRKAG1, PRKAG3, PRKCG, PRKCQ, PRKG1, PROC, PROM2, PROSER1, PROX1, PRR14, PRSS55, PRUNE2, PSD, PSD2, PSD3, PSIP1, PTCH1, PTCHD4, PTCRA, PTGFR, PTGFRN, PTGS2, PTK7, PTPN14, PTPRB, PTPRD, PTPRF, PTPRG, PTPRU, PUS10, PXDN, PZP, QSOX2, RAB11FIP4, RAB36, RAB3IP, RABEPK, RABGAP1L, RAI14, RALGPS1, RANBP2, RAP1GAP, RAPGEF1, RARB, RARS2, RASAL1, RASGRF1, RASGRF2, RB1, RB1CC1, RBBP5, RBBP6, RBL2, RBM44, RBMS2, RC3H2, RELN, RESF1, RFTN1, RFX6, RFX7, RGS22, RGS3, RGS7, RHBDF2, RHBG, RIC8A, RIF1, RIMS4, RIPOR2, RMI1, RNF10, RNF111, RNF19A, RNF19B, RNF213, RNF32, RNF41, RNF43, RNPEP, ROBO4, ROCK1, ROMO1, RORA, RPAP3, RPGRIP1, RPL10A, RPL39L, RPUSD3, RSF1, RSKR, RSPH10B, RTKN, RTL9, RTN4, RUFY1, RYR1, RYR2, RYR3, S1PR1, S1PR3, S1PR5, SAG, SAGE1, SAMD3, SAMD9L, SAMSN1, SART3, SATL1, SAXO4, SBF2, SBNO1, SCG3, SCN10A, SCN1B, SCN2A, SCN5A, SCN7A, SDK2, SDS, SEC13, SEC23B, SEC23IP, SECISBP2L, SELENOP, SELP, SEMA5A, SEPHS1, SEPHS2, SERPINE1, SESN3, SETX, SF3B2, SF3B4, SGCZ, SGK2, SGO2, SH2B1, SH3D19, SH3PXD2B, SH3TC2, SHCBP1, SHF, SHLD2, SHQ1, SHROOM2, SI, SIGLEC1, SIGLEC12, SIGLEC7, SIK3, SIPA1L1, SIX4, SKIC2, SKIL, SKP2, SLC11A1, SLC12A9, SLC16A5, SLC19A3, SLC20A1, SLC22A10, SLC22A8, SLC25A21, SLC25A25, SLC25A44, SLC2A12, SLC30A5, SLC35F3, SLC35G2, SLC3A1, SLC40A1, SLC45A1, SLC47A2, SLC4A10, SLC4A11, SLC5A4, SLC5A7, SLC61A1, SLC6A1, SLC6A2, SLC6A9, SLC7A14, SLC7A6, SLC9A2, SLCO1B1, SLFN11, SLIT2, SLITRK2, SMARCC2, SMC3, SMCO1, SMG9, SNTG1, SNURF, SNX19, SNX27, SOCS6, SOD1, SON, SORCS3, SORL1, SOS1, SP100, SP140, SP4, SPAG17, SPAG7, SPATA16, SPATA18, SPATA31D1, SPATA31G1, SPCS3, SPEG, SPHKAP, SPRTN, SPRYD4, SPTBN2, SQLE, SRC, SRI, SRPX, SRRD, SRRT, SSRP1, SSX7, ST6GALNAC3, ST8SIA5, STAP1, STARD13, STAT4, STC2, STK24, STK36, STON2, STPG1, STPG2, STRADA, STUB1, STX11, STXBP2, STXBP3, STYXL2, SUGP1, SULF1, SUMF1, SUN2, SUPT6H, SVEP1, SVIL, SYNC, SYNE1, SYNE2, SYNGAP1, SYNGR2, SYNM, SYNPO2, SYT11, SYT3, SYTL2, SYTL3, TAAR6, TAB3, TACC2, TAF1D, TAF1L, TAF6L, TANC1, TARS3, TAS2R16, TAS2R42, TBC1D25, TBCB, TBX15, TBX20, TBX21, TBX3, TBX5, TCF23, TCFL5, TEAD2, TECPR2, TECR, TECTA, TEK, TENM1, TEP1, TERT, TES, TEX26, TEX264, TEX44, TF, TFAP2B, TFAP2D, TFCP2, TFE3, TG, TGFB1, THAP4, THAP8, THBS1, THBS2, THEMIS, THOC2, TINAG, TKTL1, TLE4, TLL2, TLR6, TM4SF4, TM6SF1, TMC5, TMCC1, TMEM156, TMEM161B, TMEM38B, TMEM59, TMEM86A, TMPRSS11F, TMPRSS15, TMTC4, TMX4, TNC, TNFRSF9, TNIK, TNPO3, TNRC18, TNRC6A, TOMM40L, TONSL, TOP2A, TOX, TP53, TPH2, TPK1, TPO, TPTE, TRADD, TRAPPC8, TRAPPC9, TRIB3, TRIM10, TRIM40, TRIM5, TRIM67, TRIM69, TRIO, TRIP11, TRMT1, TRPA1, TRPC1, TRPC4, TRPM2, TRPM6, TRPV3, TRPV4, TSC2, TSC22D2, TSEN54, TSG101, TSNARE1, TSPAN15, TTC14, TTC7A, TTI1, TTLL11, TTLL6, TTN, TUBB4A, TUT4, TXNDC11, UACA, UBAC2, UBE2K, UBE2T, UBN1, UBQLN1, UBQLN2, UBR1, UGGT1, UGT1A1, UNC13A, UNC13B, UNC45A, UNC5D, UNC80, UPF3A, UQCC1, URB2, USH2A, USP18, USP20, USP21, USP34, USP43, USP44, UTP25, VCP, VCPIP1, VIM, VN1R4, VPS13B, VRTN, VSIG1, VSNL1, VWA5A, VWA8, WAS, WDR24, WDR47, WDR75, WFS1, WHRN, WIPI2, WNK1, WNK2, WNK3, WNT2B, WRN, WWC3, XCR1, XIAP, XIRP2, XPNPEP3, XYLT1, YBX1, YWHAB, YWHAG, ZAN, ZBBX, ZBTB18, ZBTB25, ZBTB48, ZC2HC1A, ZC3H14, ZDHHC16, ZDHHC6, ZDHHC7, ZFP1, ZFP28, ZFP69, ZFX, ZFYVE26, ZGLP1, ZIC1, ZKSCAN4, ZKSCAN5, ZMYM3, ZMYND12, ZMYND8, ZNF107, ZNF132, ZNF142, ZNF181, ZNF208, ZNF217, ZNF232, ZNF234, ZNF236, ZNF25, ZNF280C, ZNF292, ZNF304, ZNF318, ZNF420, ZNF441, ZNF442, ZNF445, ZNF483, ZNF486, ZNF503, ZNF519, ZNF536, ZNF551, ZNF566, ZNF577, ZNF596, ZNF597, ZNF605, ZNF622, ZNF646, ZNF649, ZNF667, ZNF670, ZNF671, ZNF710, ZNF718, ZNF721, ZNF776, ZNF80, ZNF804A, ZNF816, ZNF83, ZP2, ZRANB1, ZSCAN2, ZSCAN5B, ZSWIM2, ZSWIM8
Column: Table3.xlsx-Sheet1-Hugo_Symbol; Table3.xlsx-Sheet1-SYMBOL; Table3.xlsx-Sheet1-HGNC_ID
Caption: Click here for additional data file

Genes (1639): A2ML1, AACS, AADAC, AAMP, AASS, ABCA1, ABCA12, ABCA4, ABCA5, ABCA6, ABCA9, ABCB1, ABCB4, ABCB5, ABCB6, ABCB7, ABCC11, ABCC3, ABCC5, ABCC8, ABCF3, ABHD11, ABHD14A, ABHD14B, ABI2, ABL2, ACACB, ACIN1, ACSL1, ACTN2, ACTN3, ACTR3B, ADA, ADAM30, ADAM33, ADAMTS12, ADAMTS13, ADAMTS17, ADAMTS18, ADAMTS19, ADAMTS20, ADAMTS4, ADCY10, ADCY3, ADCY9, ADD2, ADGRA1, ADGRB3, ADGRE1, ADGRE3, ADGRF1, ADGRL3, ADGRV1, ADK, ADRA2B, AFF1, AFF2, AFF4, AHNAK, AJAP1, AKAP3, AKAP9, AKIRIN2, AKR7A3, ALAS1, ALDH1A3, ALG10B, ALG12, ALG13, ALKBH4, ALOX12, ALPK1, AMBN, AMHR2, AMOTL2, ANK1, ANK2, ANK3, ANKRD1, ANKRD17, ANKRD26, ANKRD33, ANKRD44, ANKS1A, ANKZF1, ANO1, ANO5, ANO7, ANO8, AP1B1, AP1G2, APBB1IP, API5, APOB, APOLD1, ARAP1, ARAP2, ARFGEF1, ARFGEF2, ARG1, ARHGAP22, ARHGAP29, ARHGAP30, ARHGAP31, ARHGAP32, ARHGAP35, ARHGEF11, ARHGEF7, ARID1A, ARID3C, ARID4A, ARIH1, ARL10, ARL6IP5, ARMCX5-GPRASP2, ARNT, ARPP21, ARRDC1, ART1, ASB13, ASCC2, ASF1B, ASH1L, ASIC4, ASPM, ASPRV1, ASRGL1, ASTN2, ATAD2, ATAT1, ATF2, ATG16L2, ATOSB, ATP11B, ATP12A, ATP13A5, ATP1B1, ATP6V1A, ATP6V1B2, ATP8A2, ATP8B2, ATP8B4, ATRX, ATXN2L, AXL, BAIAP2L1, BAZ1B, BAZ2A, BAZ2B, BBS12, BCAR1, BCL2L14, BCL3, BCL7B, BCL9L, BCO2, BCORL1, BECN1, BEST2, BIK, BLTP1, BLTP2, BMP5, BMPR1A, BMX, BNC1, BNC2, BPIFA1, BRCA1, BRD4, BRINP2, BRINP3, BTBD7, BTF3, BTG4, C1R, C1orf141, C1orf50, C21orf58, C22orf42, C2CD2L, C2orf42, C3, C8orf34, CA3, CA9, CACNA1G, CACNG4, CALB2, CALCR, CALCRL, CAPN10, CAPN11, CAPN12, CAPZA3, CASR, CATSPER2, CBFB, CCDC146, CCDC163, CCDC62, CCDC71, CCDC80, CCDC82, CCDC88A, CCHCR1, CCL8, CCNQ, CCNT2, CCT8L2, CD163L1, CD180, CD300E, CD36, CD38, CD53, CDAN1, CDC42, CDC42BPB, CDC42BPG, CDC42EP4, CDC73, CDH1, CDH10, CDH15, CDH19, CDH22, CDH23, CDH5, CDK12, CDK17, CDK3, CDKN1B, CDYL2, CEACAM19, CEACAM7, CELA2A, CELF4, CELSR1, CELSR2, CEMIP, CENPP, CEP170, CEP19, CEP68, CEP72, CES3, CETN1, CFAP157, CFAP206, CFAP43, CFAP46, CFAP54, CFAP91, CHD1L, CHD4, CHERP, CHID1, CHRM2, CHRNG, CHST5, CHSY1, CHUK, CIITA, CIMAP2, CIMAP3, CIRSR, CIT, CKAP5, CLCA2, CLCN1, CLCN2, CLCN6, CLCN7, CLCNKB, CLDN18, CLEC14A, CLEC4F, CLEC4G, CLIC1, CLIP3, CLIP4, CLNK, CLPX, CLUL1, CMYA5, CNGA2, CNGA4, CNN3, CNTN3, CNTNAP1, CNTNAP2, COL11A1, COL12A1, COL19A1, COL25A1, COL26A1, COL4A4, COL5A3, COL6A3, COL7A1, COL9A2, COPB1, COPS5, CORO6, COX10, CPA4, CPAP, CPSF3, CPT1A, CPT1B, CPVL, CREB3L3, CRNKL1, CROT, CSF1, CSF2RB, CSMD2, CSMD3, CSN3, CSRNP1, CSRNP3, CTCFL, CTDP1, CTDSP2, CTNNAL1, CTNNBL1, CTPS2, CXCL12, CXCL9, CXorf38, CXorf66, CYP1A2, CYP27A1, CYP2B6, CYP4Z1, CYP7A1, CYP7B1, CYYR1, DAAM1, DAB1, DAP3, DAPK3, DCAF1, DCAF15, DCAF4L1, DCBLD2, DCLK2, DCPS, DDHD1, DDO, DDR2, DDX17, DDX18, DDX4, DDX50, DDX53, DDX56, DEGS1, DENND10, DENND2A, DENND2C, DENND4A, DENND5B, DEPTOR, DGKI, DGKK, DHRSX, DHTKD1, DHX32, DHX34, DHX38, DHX58, DIDO1, DIMT1, DIS3L, DISP1, DISP2, DKK1, DLG1, DLG2, DLG3, DLG5, DLST, DLX5, DMKN, DMRT3, DMXL1, DNAH1, DNAH11, DNAH3, DNAH5, DNAH6, DNAH8, DNAJA1, DNAJA3, DNAJB11, DNAJB13, DNAJC30, DNAJC7, DNASE2, DNHD1, DNMT1, DNMT3B, DOCK10, DOCK2, DOCK4, DOCK5, DOP1A, DPT, DPY19L3, DPYSL4, DPYSL5, DRC10, DRC11, DRC5, DRICH1, DROSHA, DSCAM, DSCAML1, DSEL, DSG2, DSN1, DST, DTNA, DTNB, DUS4L-BCAP29, DYNAP, DYNC1I1, DYRK1A, DYRK1B, E2F4, ECD, EDIL3, EEF1AKMT4-ECE2, EEF2K, EFCAB14, EFHB, EFNB1, EFS, EGFR, EIF2B4, EIF2B5, EIF2D, EIF3E, EIF3L, EIF4ENIF1, ELAPOR2, ELAVL2, ELF3, ELMO2, ELOA2, EMILIN1, EML4, ENG, ENPP1, ENPP6, ENTHD1, EOGT, EPB41, EPC1, EPHA5, EPHB1, EPHX1, EPM2AIP1, EPN2, ERC1, ERCC2, ERI3, ERICH6, ERO1B, ERRFI1, ESR1, ESRP2, ESYT2, ETNPPL, ETV3L, EVI2B, EVL, EVX2, EXPH5, EYA1, EYS, EZH1, F8, F9, FAAH, FABP3, FABP9, FADS2, FAH, FAM111B, FAM117A, FAM120C, FAM193A, FAM222B, FAM234B, FAM53B, FAM90A1, FANCD2, FANCM, FARP2, FASTKD3, FAT3, FBN1, FBN2, FBXL18, FBXO38, FBXW10B, FBXW11, FBXW9, FCGBP, FCN2, FCRL3, FCRL4, FER1L6, FERMT2, FEZF1, FGA, FGF8, FGFR1, FGFR4, FIGNL1, FILIP1L, FKBP2, FLAD1, FLG, FLG2, FLII, FMR1NB, FNDC1, FNIP1, FOSL2, FOXA3, FOXB1, FOXD4L4, FOXJ2, FOXK1, FOXL1, FOXN1, FOXRED2, FPGT, FPR3, FRAS1, FREM2, FRK, FRMPD1, FSTL5, FUT1, FUT3, G2E3, GAB4, GABRA3, GABRA4, GABRQ, GAK, GALNT1, GALNT12, GALNT13, GALNT15, GALNT6, GALR1, GARRE1, GAS2, GATA3, GATA6, GBP5, GCNT2, GDAP1, GDF7, GDPD3, GEMIN7, GEN1, GFRA1, GFRA4, GGT7, GIGYF2, GIMAP7, GJA1, GLDC, GLRX3, GLUD2, GNAS, GNL1, GOLGA6A, GOLM2, GON4L, GP2, GPR137B, GPR141, GPR142, GPR143, GPR155, GPR162, GPR50, GPR88, GRAMD1C, GRHL3, GRIA2, GRIK1, GRM1, GRM6, GRM8, GSDMA, GSDME, GSG1L, GSS, GTF3C1, GUCA1C, GUCY2F, GZMH, H1-1, H1-2, H2AC17, H3C3, HABP4, HAGHL, HAS3, HAUS6, HCLS1, HCN2, HDAC4, HDAC6, HDAC8, HDX, HEATR4, HECW2, HELQ, HENMT1, HES1, HEXIM1, HFE, HGS, HGSNAT, HHIPL2, HID1, HINFP, HIVEP3, HLA-DMB, HMCN1, HNRNPA1, HORMAD1, HOXA1, HOXA3, HOXA7, HOXB6, HOXC6, HPD, HPN, HPSE2, HRH1, HRNR, HS3ST1, HSPA4L, HSPG2, HTR1F, HUWE1, HYAL4, ICE1, IFIT2, IFNAR2, IGDCC3, IGF2BP1, IGHMBP2, IGSF10, IL17RA, IL18BP, IL21R, IL36A, IL3RA, IL4R, IL5RA, IL7R, INPP5D, INTS12, INVS, IP6K3, IQCN, IQSEC1, IRAG2, IRAK4, IRF2BPL, IRF6, IRGC, ISY1-RAB43, ITGA1, ITGA3, ITGAL, ITIH5, ITPK1, ITPR1, IWS1, JAGN1, JAK3, JCAD, JMJD1C, JOSD1, KANK1, KANSL1L, KAZN, KBTBD4, KCNA1, KCNA4, KCNH1, KCNH5, KCNH6, KCNJ1, KCNJ10, KCNJ11, KCNRG, KCNT1, KCNU1, KDM3A, KDM5B, KHNYN, KIAA0319, KIAA1217, KIAA1549, KIAA1755, KIDINS220, KIF27, KIF4B, KIF5C, KIFC3, KIR2DL1, KIR2DL3, KIR2DL4, KIT, KLB, KLC2, KLC4, KLF15, KLF16, KLF3, KLF9, KLHL11, KLHL32, KLK9, KLRK1, KMT2C, KMT2D, KMT2E, KNDC1, KNG1, KPNA6, KPRP, KRABD2, KREMEN1, KRT24, KRT28, KRT33B, KRT73, KRT83, KRTAP4-12, KRTAP5-9, KY, L3MBTL4, LAMA1, LAMA3, LAMC1, LAMC3, LAPTM4A, LARP7, LARS2, LCAT, LCOR, LCP2, LCT, LEFTY1, LGALS3BP, LGI3, LGR6, LHX3, LIG1, LIG3, LIMCH1, LIMK2, LIMS2, LPCAT2, LPIN3, LRBA, LRFN2, LRFN5, LRIG1, LRP12, LRP1B, LRP2, LRP2BP, LRRC30, LRRC47, LRRFIP1, LRRIQ1, LRRK2, LRRTM4, LSAMP, LSMEM2, LTBP1, LYAR, LYST, LZTR1, MACC1, MACF1, MADD, MAEL, MAGEB6, MAGI2, MAGI3, MAMDC2, MAMLD1, MAN2B2, MAP3K13, MAP3K15, MAP3K19, MAP3K2, MAP3K5, MAP4K3, MAPK8IP1, MAPKBP1, MARK3, MASP1, MAST1, MAST2, MAST4, MATN4, MBP, MBTD1, MCF2, MCF2L, MCF2L2, MCM4, MCM8, MDGA2, MDH1B, MDN1, MEA1, MED10, MED12, MED13L, MED14, MED23, MEIS2, MERTK, MET, METTL26, MFHAS1, MFSD11, MFSD6, MGA, MGAM, MGAT1, MGAT2, MGAT5B, MGRN1, MICAL2, MIGA1, MIS18A, MKI67, MKNK1, MKS1, MME, MMP8, MMP9, MMRN1, MN1, MON2, MORC2, MORC3, MORF4L2, MOV10, MPHOSPH10, MPV17L2, MRM2, MROH2B, MRPS18B, MRPS23, MRPS26, MRS2, MRTFA, MS4A5, MSX2, MTA1, MTA2, MTCL1, MTCL3, MTHFD1L, MTHFR, MTMR12, MTNR1B, MTREX, MTX2, MUC16, MUC2, MUC21, MUC6, MX2, MYBL1, MYF5, MYH1, MYH15, MYH2, MYH4, MYH6, MYH7, MYH7B, MYL3, MYL4, MYL7, MYO1C, MYO1D, MYO1E, MYO3B, MYO5C, MYO6, MYO7A, MYOC, MYOM1, NAA10, NAA11, NAGLU, NAMPT, NAP1L3, NARF, NAV1, NAV3, NBAS, NBEAL1, NCAN, NCAPG2, NCBP1, NCKAP1, NCOA3, NDRG2, NDST2, NEB, NEBL, NECTIN1, NEK10, NEK5, NEUROD6, NFASC, NFATC2IP, NFATC4, NFKBIZ, NHLRC2, NIT2, NKAIN1, NKD2, NKG7, NKTR, NLRC5, NLRP10, NLRP12, NLRP13, NLRP14, NLRP3, NLRP6, NME8, NME9, NOC3L, NOL4, NOL4L, NONO, NOX1, NOXO1, NPAS3, NPHP4, NR1H3, NR4A3, NR5A2, NRAP, NRF1, NRXN2, NSF, NSMCE3, NT5DC3, NTRK1, NUBP2, NUDT17, NUMB, NUP88, NXPE4, NXPH1, NYX, OAS2, OCA2, OGA, OGDH, OLA1, OOSP2, OPHN1, OPN5, OR10A7, OR10S1, OR10W1, OR12D3, OR13G1, OR14C36, OR14K1, OR1K1, OR2A7, OR2F2, OR2T12, OR2T6, OR4C15, OR4D6, OR4F5, OR4F6, OR4N2, OR4S2, OR51B6, OR51D1, OR51E2, OR56B1, OR5A1, OR5AC2, OR5K2, OR5K4, OR5M3, OR5V1, OR6A2, OR6C4, OR6F1, OR8A1, OR8D1, OR8D4, OR8J1, OR8U3, OR9G4, OR9K2, ORC1, ORM1, OSBPL1A, OTOL1, OTULIN, OVCH1, OVGP1, PABIR1, PACC1, PAIP1, PAK3, PALLD, PAM, PAN2, PAPOLA, PAPPA, PAQR5, PARD3, PARD3B, PARP10, PARP14, PASD1, PAWR, PAX6, PAX8, PCCA, PCDH12, PCDH7, PCDH9, PCDHA11, PCDHB10, PCDHB11, PCDHB14, PCSK7, PCSK9, PCYOX1, PDCD11, PDE1B, PDE1C, PDE3B, PDE4A, PDK1, PDLIM1, PDZD7, PDZD8, PFKFB2, PFKM, PFKP, PGBD5, PGD, PHACTR3, PHC1, PHC2, PHF12, PHKA1, PHRF1, PI4KA, PIAS3, PIGK, PIGV, PIGZ, PIK3AP1, PIWIL3, PKD1L1, PKD2L1, PKHD1L1, PKP1, PLA2G12A, PLA2G4F, PLCB1, PLCB2, PLCB3, PLCH1, PLCL1, PLCZ1, PLD5, PLEKHA6, PLEKHG4, PLEKHN1, PLK4, PLOD1, PLPP3, PLPPR4, PLXNA2, PLXNB1, PNLIPRP3, PNPLA6, PNPT1, POC1B-GALNT4, POGK, POGZ, POLA1, POLB, POLH, POPDC3, POU2AF1, POU3F4, PPARG, PPIP5K2, PPOX, PPP1R15A, PPP1R16B, PPP1R3A, PPP2R1A, PPP6R2, PRDM12, PRDM14, PRDM16, PRDM9, PREX1, PRKAG1, PRKAG3, PRKCG, PRKCQ, PRKG1, PROC, PROM2, PROSER1, PROX1, PRR14, PRSS55, PRUNE2, PSD, PSD2, PSD3, PSIP1, PTCH1, PTCHD4, PTCRA, PTGFR, PTGFRN, PTGS2, PTK7, PTPN14, PTPRB, PTPRD, PTPRF, PTPRG, PTPRU, PUS10, PXDN, PZP, QSOX2, RAB11FIP4, RAB36, RAB3IP, RABEPK, RABGAP1L, RAI14, RALGPS1, RANBP2, RAP1GAP, RAPGEF1, RARB, RARS2, RASAL1, RASGRF1, RASGRF2, RB1, RB1CC1, RBBP5, RBBP6, RBL2, RBM44, RBMS2, RC3H2, RELN, RESF1, RFTN1, RFX6, RFX7, RGS22, RGS3, RGS7, RHBDF2, RHBG, RIC8A, RIF1, RIMS4, RIPOR2, RMI1, RNF10, RNF111, RNF19A, RNF19B, RNF213, RNF32, RNF41, RNF43, RNPEP, ROBO4, ROCK1, ROMO1, RORA, RPAP3, RPGRIP1, RPL10A, RPL39L, RPUSD3, RSF1, RSKR, RSPH10B, RTKN, RTL9, RTN4, RUFY1, RYR1, RYR2, RYR3, S1PR1, S1PR3, S1PR5, SAG, SAGE1, SAMD3, SAMD9L, SAMSN1, SART3, SATL1, SAXO4, SBF2, SBNO1, SCG3, SCN10A, SCN1B, SCN2A, SCN5A, SCN7A, SDK2, SDS, SEC13, SEC23B, SEC23IP, SECISBP2L, SELENOP, SELP, SEMA5A, SEPHS1, SEPHS2, SERPINE1, SESN3, SETX, SF3B2, SF3B4, SGCZ, SGK2, SGO2, SH2B1, SH3D19, SH3PXD2B, SH3TC2, SHCBP1, SHF, SHLD2, SHQ1, SHROOM2, SI, SIGLEC1, SIGLEC12, SIGLEC7, SIK3, SIPA1L1, SIX4, SKIC2, SKIL, SKP2, SLC11A1, SLC12A9, SLC16A5, SLC19A3, SLC20A1, SLC22A10, SLC22A8, SLC25A21, SLC25A25, SLC25A44, SLC2A12, SLC30A5, SLC35F3, SLC35G2, SLC3A1, SLC40A1, SLC45A1, SLC47A2, SLC4A10, SLC4A11, SLC5A4, SLC5A7, SLC61A1, SLC6A1, SLC6A2, SLC6A9, SLC7A14, SLC7A6, SLC9A2, SLCO1B1, SLFN11, SLIT2, SLITRK2, SMARCC2, SMC3, SMCO1, SMG9, SNTG1, SNURF, SNX19, SNX27, SOCS6, SOD1, SON, SORCS3, SORL1, SOS1, SP100, SP140, SP4, SPAG17, SPAG7, SPATA16, SPATA18, SPATA31D1, SPATA31G1, SPCS3, SPEG, SPHKAP, SPRTN, SPRYD4, SPTBN2, SQLE, SRC, SRI, SRPX, SRRD, SRRT, SSRP1, SSX7, ST6GALNAC3, ST8SIA5, STAP1, STARD13, STAT4, STC2, STK24, STK36, STON2, STPG1, STPG2, STRADA, STUB1, STX11, STXBP2, STXBP3, STYXL2, SUGP1, SULF1, SUMF1, SUN2, SUPT6H, SVEP1, SVIL, SYNC, SYNE1, SYNE2, SYNGAP1, SYNGR2, SYNM, SYNPO2, SYT11, SYT3, SYTL2, SYTL3, TAAR6, TAB3, TACC2, TAF1D, TAF1L, TAF6L, TANC1, TARS3, TAS2R16, TAS2R42, TBC1D25, TBCB, TBX15, TBX20, TBX21, TBX3, TBX5, TCF23, TCFL5, TEAD2, TECPR2, TECR, TECTA, TEK, TENM1, TEP1, TERT, TES, TEX26, TEX264, TEX44, TF, TFAP2B, TFAP2D, TFCP2, TFE3, TG, TGFB1, THAP4, THAP8, THBS1, THBS2, THEMIS, THOC2, TINAG, TKTL1, TLE4, TLL2, TLR6, TM4SF4, TM6SF1, TMC5, TMCC1, TMEM156, TMEM161B, TMEM38B, TMEM59, TMEM86A, TMPRSS11F, TMPRSS15, TMTC4, TMX4, TNC, TNFRSF9, TNIK, TNPO3, TNRC18, TNRC6A, TOMM40L, TONSL, TOP2A, TOX, TP53, TPH2, TPK1, TPO, TPTE, TRADD, TRAPPC8, TRAPPC9, TRIB3, TRIM10, TRIM40, TRIM5, TRIM67, TRIM69, TRIO, TRIP11, TRMT1, TRPA1, TRPC1, TRPC4, TRPM2, TRPM6, TRPV3, TRPV4, TSC2, TSC22D2, TSEN54, TSG101, TSNARE1, TSPAN15, TTC14, TTC7A, TTI1, TTLL11, TTLL6, TTN, TUBB4A, TUT4, TXNDC11, UACA, UBAC2, UBE2K, UBE2T, UBN1, UBQLN1, UBQLN2, UBR1, UGGT1, UGT1A1, UNC13A, UNC13B, UNC45A, UNC5D, UNC80, UPF3A, UQCC1, URB2, USH2A, USP18, USP20, USP21, USP34, USP43, USP44, UTP25, VCP, VCPIP1, VIM, VN1R4, VPS13B, VRTN, VSIG1, VSNL1, VWA5A, VWA8, WAS, WDR24, WDR47, WDR75, WFS1, WHRN, WIPI2, WNK1, WNK2, WNK3, WNT2B, WRN, WWC3, XCR1, XIAP, XIRP2, XPNPEP3, XYLT1, YBX1, YWHAB, YWHAG, ZAN, ZBBX, ZBTB18, ZBTB25, ZBTB48, ZC2HC1A, ZC3H14, ZDHHC16, ZDHHC6, ZDHHC7, ZFP1, ZFP28, ZFP69, ZFX, ZFYVE26, ZGLP1, ZIC1, ZKSCAN4, ZKSCAN5, ZMYM3, ZMYND12, ZMYND8, ZNF107, ZNF132, ZNF142, ZNF181, ZNF208, ZNF217, ZNF232, ZNF234, ZNF236, ZNF25, ZNF280C, ZNF292, ZNF304, ZNF318, ZNF420, ZNF441, ZNF442, ZNF445, ZNF483, ZNF486, ZNF503, ZNF519, ZNF536, ZNF551, ZNF566, ZNF577, ZNF596, ZNF597, ZNF605, ZNF622, ZNF646, ZNF649, ZNF667, ZNF670, ZNF671, ZNF710, ZNF718, ZNF721, ZNF776, ZNF80, ZNF804A, ZNF816, ZNF83, ZP2, ZRANB1, ZSCAN2, ZSCAN5B, ZSWIM2, ZSWIM8
Column: Table3.xlsx-Sheet1-Gene
Caption: Click here for additional data file

Paper: PMC9846244 (part 1 of 4)
